Gene lists read by software from the paper's tables and supplementary files (Rummagene). Names were converted to human gene symbols, whatever the organism studied; row order is not kept.

Genes (8): OCLN, CLDN2, IL6, B2M, MUC2, CXCL8, SDHA, MUC1
Column: 41598_2024_58356_MOESM1_ESM.docx-2-Protein

Paper: PMC10985073
